Paper: PMC3167599
Source: Rummagene, which extracts columns of genes from supplementary tables. Genes are given as human symbols even where the study used another organism, and not in the table's order.

Column: supp_gkr337_final-disease-gene-table.xls-Sheet1-Disrupted_gene
Caption: Supplementary Data
Genes (26): EYA1, FGFR2, CHM, FKTN, F9, ADD1, BTK, CRB1, BRCA2, SPTA1, ZEB2, GK, RP2, BCHE, HMBS, SERPING1, FAS, CASR, ABCD1, BRCA1, APC, DMD, NF1, F8, CLCN5, RPS6KA3
